Paper: PMC11041015
Gene lists read by software from the paper's tables and supplementary files (Rummagene). Names were converted to human gene symbols, whatever the organism studied; row order is not kept.

Column: mmc1.docx-2-Genes
Genes (45): BASP1, C2CD4A, C2CD4B, CAMK1, CAVIN3, CCR8, CD80, CEP55, EBI3, EGR2, EPOP, ESPL1, FANK1, FOSL1, FOXM1, HLA-DQB2, IGSF3, IL13, IL1R1, IL1R2, IL26, IL4I1, IL5, LIF, LRRC32, MFSD2A, NCS1, NR4A1, NR4A3, NTRK1, PDGFA, POU2AF1, PROB1, PRRG4, PYCR1, RBBP8, SDC4, STRIP2, SYT4, TMPRSS6, TNFRSF18, TNFRSF8, TNFRSF9, TNFSF11, ZBTB32

Column: mmc1.docx-3-Genes
Genes (45): ARHGAP31, BMAL2, CAMK1, CAPG, CCL20, CCR2, CDH1, CDKN1A, CDO1, CTSH, CXCL9, DHCR24, DUSP6, EGR1, EPB41L2, EPOP, FADS1, HBEGF, HLF, IL1R1, IL1R2, IL4I1, LIF, MZB1, N4BP3, NCR3, NDFIP2, NTRK2, OSM, PHLDA1, PPFIBP1, RNF207, RORC, SCD, SDC4, SLC41A2, STAP2, STX1A, TMEM273, TNFRSF11A, TNFRSF18, TNFRSF4, TNFRSF9, ZBTB16, ZBTB32

Column: mmc1.docx-4-Genes
Genes (41): ADGRE5, AFDN, AIM2, ANK3, ANKRD33B, ATP8A1, BHLHE40, CEP85L, CHSY1, DDHD1, DLGAP1, FERMT2, GK, GLUL, GPHN, GPR15, IFI27, IFITM3, IL2, LGALS1, LPAR6, LRRN3, MAML2, MB21D2, MCOLN2, MYO16, NDUFA12, NEDD9, NELL2, NINJ1, OSBPL3, RGPD2, SEMA4D, SLC9B2, SYNM, TGIF1, TMEM178B, TNFSF8, TNFSF9, VIM, VOPP1
